Source: Rummagene, which extracts columns of genes from supplementary tables. Genes are given as human symbols even where the study used another organism, and not in the table's order.

Genes (6): CDKN1A BCL2 STAT3 RUNX1 ACSL1 BLCAP
Column: DataSheet_1.docx-0-Antibody
Caption: purchased from GenePharma (Suzhou, China), RUNX1 plasmid was purchased from Ibsbio (Shanghai, China). See **Supplementary Table S4**  Click here for additional data file

Genes (8): ACSL1 CDKN1A BLCAP GAPDH EZH2 RUNX1 STAT3 BCL2
Column: DataSheet_1.docx-1-Unnamed_0
Caption: purchased from GenePharma (Suzhou, China), RUNX1 plasmid was purchased from Ibsbio (Shanghai, China). See **Supplementary Table S4**  Click here for additional data file

Paper: PMC9106305
